Source: Rummagene, which extracts columns of genes from supplementary tables. Genes are given as human symbols even where the study used another organism, and not in the table's order.

Genes (528): ACACA, ACLY, ACO2, ACSL3, ACTR1A, ADAR, ADSL, ADSS2, AHCYL1, AHR, AIFM1, AIRIM, AK6, ALDOA, AMBRA1, AMD1, ANAPC15, ANKRD17, ANKRD49, AP2M1, AP2S1, ARHGEF7, ARID1A, ARID2, ARMC5, ARNT, ARPC4, ATIC, ATL2, ATP1A1, ATP1B3, ATP5ME, ATP6AP1, ATP6AP2, ATP6V0E1, ATP6V1B2, ATP6V1G1, ATXN7L3, BCOR, BIRC6, BRAF, BRAT1, BRD2, BRD9, BUB3, C19orf25, C3orf38, CAB39, CAD, CAND1, CAPRIN1, CBFB, CCDC6, CCNC, CCND1, CCND2, CCND3, CCNE1, CCNF, CCNL1, CDAN1, CDC42, CDCA5, CDH2, CDIPT, CDK13, CDK2, CDK4, CDK6, CDK8, CDKN1A, CDS2, CEP43, CFL1, CFLAR, CHEK1, CHMP3, CHMP4B, CHMP5, CLTC, CMIP, CNOT1, COA7, COG3, COG7, COP1, COPG1, CRKL, CSDE1, CSNK2A1, CTDNEP1, CTNNA1, CTNNB1, CTPS1, CUL2, CUL3, CYB5B, CYC1, DBF4, DCLRE1B, DDX3X, DERL2, DET1, DHFR, DHODH, DHRSX, DLD, DNAJC11, DNAJC9, DNM2, DOT1L, DPAGT1, DSCC1, DTYMK, DUSP4, DYNLL1, DYNLRB1, DYRK1A, E2F3, EAF1, EARS2, EED, EEF2, EEFSEC, EFR3A, EGFR, EGLN1, EIF1AX, EIF2AK4, ELL, ELMO2, ELOA, ELOB, EMC1, EMC3, EMC6, EMC7, EMSY, ENO1, EP300, EPC2, ERBB2, EXT1, FADD, FAF2, FAM50A, FASN, FBXO11, FBXO42, FBXW11, FCHO2, FDFT1, FDPS, FDXR, FERMT2, FGFR1, FIS1, FOSL1, FOXK1, FURIN, FXN, G6PD, GART, GCN1, GET1, GET3, GET4, GFPT1, GGNBP2, GLRX5, GMNN, GMPS, GPHRA, GPI, GPX4, GRB2, GRHL2, GSPT1, GTF3A, H3C15, HAPSTR1, HARS2, HAUS1, HAUS7, HDAC3, HECTD1, HIRA, HMGCR, HMGCS1, HNF1B, HNRNPH1, HSD17B10, HSD17B12, HSPA14, HSPA5, HSPE1, HUS1, ICE2, IDH3A, IER3IP1, IGF1R, ILK, IMPDH2, INTS10, INTS12, INTS6, IPPK, IRF2BP2, IRS2, ITGAV, ITGB1, ITGB5, JTB, JUN, KATNB1, KCMF1, KCTD5, KDM2A, KEAP1, KIF18B, KLF5, KMT2D, KNTC1, KRAS, LAMTOR3, LARS2, LCMT1, LDB1, LIAS, LONP1, LRPPRC, LSM12, MAD2L2, MAGOH, MAP3K7, MAP4K4, MAPK1, MARCHF5, MARK2, MARS2, MASTL, MAT2A, MAU2, MBTPS1, MBTPS2, MCL1, MDM2, MED1, MED12, MED16, MED19, MED23, MED24, MED25, MED30, MED9, MEN1, METAP1, METTL1, MIB1, MICOS10, MIOS, MLST8, MMGT1, MON2, MRPL17, MRPL21, MRPL33, MRPL57, MRPS11, MTHFD1, MTPAP, MVD, MVK, MYBL2, MYC, MYH9, NAA10, NAMPT, NAPG, NBAS, NCAPD3, NCAPG2, NCAPH2, NCKAP1, NDUFA6, NDUFA8, NDUFB10, NDUFB11, NDUFB6, NDUFC2, NDUFS1, NDUFS8, NDUFV2, NF1, NF2, NHLRC2, NIPBL, NMNAT1, NMT1, NOP9, NR2C2AP, NRAS, NUP43, NXT1, OGDH, ORC6, OST4, OTUD5, OXSM, PABPC1, PAGR1, PAICS, PARD6B, PAX8, PAXIP1, PCYT1A, PDCD10, PDCD2, PDCD6IP, PDS5A, PELO, PET117, PFAS, PFDN1, PFN1, PGD, PGK1, PGM3, PHF12, PIK3CA, PMM2, PMVK, POLE3, POLG, POLR2J, POLR2L, POP7, PPA1, PPA2, PPAT, PPCDC, PPIL1, PPM1D, PPP1R15B, PPP2CA, PPP2R1A, PPP2R2A, PPP6C, PPP6R3, PRKAR1A, PSMB5, PSMB6, PSMF1, PSMG1, PSMG2, PSTK, PTAR1, PTDSS1, PTEN, PTK2, PTPMT1, PTPN11, PTPN23, PYROXD1, RAB10, RAB35, RAB6A, RAB7A, RABIF, RAC1, RAD9A, RAF1, RAN, RARS2, RBM14, RBM18, RFK, RHOA, RIC1, RIC8A, RICTOR, RNASEH2C, RNF168, RNPC3, RPA2, RPAIN, RPIA, RPL12, RPL17, RPL37, RPP25L, RPRD1B, RPS13, RPS4X, RRAGC, RRM2, RUNX1, SCAP, SCD, SDHA, SDHB, SEPHS2, SEPSECS, SETDB1, SFPQ, SGF29, SHOC2, SKP2, SLC25A28, SLC2A1, SLC30A9, SLC33A1, SLC35B2, SLC39A7, SLC4A7, SLC7A1, SLC7A5, SMARCA4, SMARCB1, SMARCD1, SMARCE1, SMG7, SMU1, SNAI2, SNAP23, SNRPB2, SOD2, SOX10, SOX9, SP1, SPTSSA, SREBF1, STAG2, STK11, STRAP, STX4, STXBP3, SUPT20H, SUPT7L, SUZ12, SYS1, TACC3, TADA1, TADA2B, TAF5L, TAF6L, TAMM41, TAOK1, TBL1XR1, TEAD1, TEN1, TERF1, TFRC, TGIF1, THAP1, THAP11, TIPARP, TKT, TMED2, TMX2, TOE1, TP53, TP53BP1, TP63, TRAF2, TRAIP, TRPM7, TSC1, TSC2, TUBA1C, TUBB, TUBB4B, TXNRD1, TYMS, UBA5, UBC, UBE2A, UBE2C, UBE2D3, UBE2G2, UBE2H, UBE2Q1, UBE2S, UBIAD1, UBR4, UBR5, UFM1, UMPS, UNC50, UQCR10, UQCRC2, UROD, USP7, UXS1, VBP1, VHL, VMA21, VMA22, VPS18, VPS33A, VPS37A, VPS4A, VPS4B, VPS52, VPS54, VRK1, WDR1, WDR24, WDR48, WDR7, WDR73, WDR82, WNK1, WWTR1, XRCC3, XRN1, YAP1, YARS2, YJU2B, YME1L1, YPEL5, YRDC, YTHDF2, ZEB2, ZFP36L1, ZMYND8, ZNF217
Column: 41467_2022_28045_MOESM7_ESM.xlsx-fig_1e-Target_genes

Genes (525): ACACA, ACLY, ACO2, ACSL3, ACTR1A, ADAR, ADSL, ADSS2, AHCYL1, AHR, AIFM1, AIRIM, AK6, ALDOA, AMBRA1, AMD1, ANAPC15, ANKRD17, ANKRD49, AP2M1, AP2S1, ARHGEF7, ARID1A, ARID2, ARMC5, ARNT, ARPC4, ATIC, ATL2, ATP1A1, ATP1B3, ATP5ME, ATP6AP1, ATP6AP2, ATP6V0E1, ATP6V1B2, ATP6V1G1, ATXN7L3, BCOR, BIRC6, BRAF, BRAT1, BRD2, BRD9, BUB3, C19orf25, C3orf38, CAB39, CAD, CAND1, CAPRIN1, CBFB, CCDC6, CCNC, CCND1, CCND2, CCND3, CCNE1, CCNF, CCNL1, CDAN1, CDC42, CDCA5, CDH2, CDIPT, CDK13, CDK2, CDK4, CDK6, CDK8, CDKN1A, CDS2, CEP43, CFL1, CFLAR, CHEK1, CHMP3, CHMP4B, CHMP5, CLTC, CMIP, CNOT1, COA7, COG3, COG7, COP1, COPG1, CRKL, CSDE1, CTDNEP1, CTNNA1, CTNNB1, CTPS1, CUL2, CUL3, CYB5B, CYC1, DBF4, DCLRE1B, DDX3X, DERL2, DET1, DHFR, DHODH, DHRSX, DLD, DNAJC11, DNAJC9, DNM2, DOT1L, DPAGT1, DSCC1, DTYMK, DUSP4, DYNLL1, DYNLRB1, DYRK1A, E2F3, EAF1, EARS2, EED, EEF2, EEFSEC, EFR3A, EGFR, EGLN1, EIF1AX, EIF2AK4, ELL, ELMO2, ELOA, ELOB, EMC1, EMC3, EMC6, EMC7, EMSY, ENO1, EP300, EPC2, ERBB2, EXT1, FADD, FAF2, FAM50A, FASN, FBXO11, FBXO42, FBXW11, FCHO2, FDFT1, FDPS, FDXR, FERMT2, FGFR1, FIS1, FOSL1, FOXK1, FURIN, FXN, G6PD, GART, GCN1, GET1, GET3, GET4, GFPT1, GGNBP2, GLRX5, GMNN, GMPS, GPHRA, GPI, GPX4, GRB2, GRHL2, GSPT1, GTF3A, H3C15, HAPSTR1, HARS2, HAUS1, HAUS7, HDAC3, HECTD1, HIRA, HMGCR, HMGCS1, HNF1B, HNRNPH1, HSD17B10, HSD17B12, HSPA14, HSPA5, HSPE1, HUS1, ICE2, IDH3A, IER3IP1, IGF1R, ILK, IMPDH2, INTS10, INTS12, INTS6, IPPK, IRF2BP2, IRS2, ITGAV, ITGB1, ITGB5, JTB, JUN, KATNB1, KCMF1, KCTD5, KDM2A, KEAP1, KIF18B, KLF5, KMT2D, KNTC1, KRAS, LAMTOR3, LARS2, LCMT1, LDB1, LIAS, LONP1, LRPPRC, LSM12, MAD2L2, MAGOH, MAP3K7, MAP4K4, MAPK1, MARCHF5, MARK2, MARS2, MASTL, MAT2A, MAU2, MBTPS1, MBTPS2, MCL1, MDM2, MED1, MED12, MED16, MED19, MED23, MED24, MED25, MED30, MED9, MEN1, METAP1, METTL1, MIB1, MICOS10, MIOS, MLST8, MMGT1, MON2, MRPL17, MRPL21, MRPL33, MRPL57, MRPS11, MTHFD1, MTPAP, MVD, MVK, MYBL2, MYC, MYH9, NAA10, NAMPT, NAPG, NBAS, NCAPD3, NCAPG2, NCAPH2, NCKAP1, NDUFA6, NDUFA8, NDUFB10, NDUFB11, NDUFB6, NDUFC2, NDUFS1, NDUFS8, NDUFV2, NF1, NF2, NHLRC2, NIPBL, NMNAT1, NMT1, NOP9, NR2C2AP, NRAS, NUP43, NXT1, OGDH, ORC6, OST4, OTUD5, OXSM, PABPC1, PAGR1, PAICS, PARD6B, PAX8, PAXIP1, PCYT1A, PDCD10, PDCD2, PDCD6IP, PDS5A, PELO, PET117, PFAS, PFDN1, PGD, PGK1, PGM3, PHF12, PIK3CA, PMM2, PMVK, POLE3, POLG, POLR2J, POLR2L, POP7, PPA1, PPA2, PPAT, PPCDC, PPIL1, PPM1D, PPP1R15B, PPP2CA, PPP2R1A, PPP2R2A, PPP6C, PPP6R3, PRKAR1A, PSMB5, PSMB6, PSMF1, PSMG1, PSMG2, PSTK, PTAR1, PTDSS1, PTEN, PTK2, PTPMT1, PTPN11, PTPN23, PYROXD1, RAB10, RAB35, RAB6A, RAB7A, RABIF, RAC1, RAD9A, RAF1, RAN, RARS2, RBM14, RBM18, RFK, RHOA, RIC1, RIC8A, RICTOR, RNASEH2C, RNF168, RNPC3, RPA2, RPAIN, RPIA, RPL12, RPL17, RPL37, RPP25L, RPRD1B, RPS13, RPS4X, RRAGC, RRM2, RUNX1, SCAP, SCD, SDHA, SDHB, SEPHS2, SEPSECS, SETDB1, SFPQ, SGF29, SHOC2, SKP2, SLC25A28, SLC2A1, SLC30A9, SLC33A1, SLC35B2, SLC39A7, SLC4A7, SLC7A1, SLC7A5, SMARCA4, SMARCB1, SMARCD1, SMARCE1, SMG7, SMU1, SNAI2, SNAP23, SNRPB2, SOD2, SOX10, SOX9, SP1, SPTSSA, SREBF1, STAG2, STK11, STRAP, STX4, STXBP3, SUPT20H, SUPT7L, SUZ12, SYS1, TACC3, TADA1, TADA2B, TAF5L, TAF6L, TAMM41, TAOK1, TBL1XR1, TEAD1, TEN1, TERF1, TFRC, TGIF1, THAP1, THAP11, TKT, TMED2, TMX2, TOE1, TP53, TP53BP1, TP63, TRAF2, TRAIP, TRPM7, TSC1, TSC2, TUBA1C, TUBB, TUBB4B, TXNRD1, TYMS, UBA5, UBC, UBE2A, UBE2C, UBE2D3, UBE2G2, UBE2H, UBE2Q1, UBE2S, UBIAD1, UBR4, UBR5, UFM1, UMPS, UNC50, UQCR10, UQCRC2, UROD, USP7, UXS1, VBP1, VHL, VMA21, VMA22, VPS18, VPS33A, VPS37A, VPS4A, VPS4B, VPS52, VPS54, VRK1, WDR1, WDR24, WDR48, WDR7, WDR73, WDR82, WNK1, WWTR1, XRCC3, XRN1, YAP1, YARS2, YJU2B, YME1L1, YPEL5, YRDC, YTHDF2, ZEB2, ZFP36L1, ZMYND8, ZNF217
Column: 41467_2022_28045_MOESM7_ESM.xlsx-fig_2c_source_heatmap-Target; 41467_2022_28045_MOESM7_ESM.xlsx-fig_2d_source_heatmap-Target; 41467_2022_28045_MOESM7_ESM.xlsx-fig_2e_source_heatmap-Target

Genes (2190): A4GALT, AAGAB, AARS2, AASDHPPT, ABCB6, ABCB7, ABCC12, ABCG1, ABHD17C, ABHD6, ABI1, ABI3BP, ACAA2, ACAP1, ACAP2, ACAT1, ACBD7, ACD, ACOT4, ACP3, ACSF2, ACSL1, ACSL4, ACSL5, ACSS1, ACTB, ACTR1B, ACTR2, ACTR3, ACTR6, ACVR1, ACVR1B, ACVR1C, ACVR2B, ACY3, ADAM12, ADAM8, ADAMTS17, ADAMTS20, ADAMTS6, ADAT2, ADGRF1, ADNP, ADRM1, AEBP1, AFDN, AFF3, AFG2B, AFTPH, AGFG1, AGK, AGPAT1, AGR2, AHCY, AHNAK2, AIP, AJUBA, AK1, AK4, AKAP13, AKIRIN1, AKR1C1, AKT1, AKT2, ALAD, ALDH7A1, ALG13, ALG2, ALG5, ALG6, ALG8, ALG9, ALS2CL, ALX1, AMFR, AMHR2, AMOTL1, AMOTL2, AMPD3, ANAPC13, ANAPC4, ANKHD1, ANKIB1, ANKLE1, ANKRD11, ANKRD24, ANKRD44, ANKRD52, ANKRD65, ANO1, ANXA13, ANXA4, ANXA5, ANXA6, ANXA8L1, ANXA9, AP1S3, AP2B1, AP3B1, AP3B2, AP4B1, APBA2, APEX1, APLP1, APOBR, AQP3, AREG, ARF4, ARF6, ARFRP1, ARHGAP12, ARHGAP15, ARHGAP22, ARHGAP29, ARHGAP30, ARHGAP35, ARHGAP45, ARHGAP5, ARHGAP8, ARHGAP9, ARHGEF12, ARHGEF16, ARHGEF26, ARHGEF6, ARID1B, ARIH1, ARK2C, ARL1, ARL10, ARL2BP, ARL3, ARL8B, ARMCX4, ARMCX5, ARPC2, ARPC3, ARSG, ARSK, ASB9, ASF1A, ASF1B, ASNS, ASTN2, ATCAY, ATF4, ATF7IP, ATF7IP2, ATL3, ATM, ATMIN, ATP1A3, ATP2A3, ATP5F1A, ATP5F1B, ATP5F1C, ATP5IF1, ATP5MC2, ATP5PB, ATP5PD, ATP5PF, ATP6V0C, ATP6V0E2, ATP6V1A, ATP6V1B1, ATP6V1E1, ATP6V1F, ATP6V1G2, ATP6V1H, ATP9A, ATRIP, ATRX, ATXN2, ATXN2L, ATXN7, AUP1, AURKAIP1, AVPR2, AXL, AZIN2, AZU1, B2M, B3GALT6, B3GAT3, B3GLCT, B3GNT3, B3GNT9, B4GALNT1, B4GALT7, B4GAT1, BACC1, BAG6, BANF1, BATF2, BBIP1, BCAR1, BCAR3, BCKDK, BCL2L1, BCL2L2, BCL2L2-PABPN1, BCO1, BCS1L, BEND5, BEX3, BEX4, BICC1, BICRA, BICRAL, BIK, BIN2, BIRC2, BLCAP, BMP1, BNIP1, BOD1, BOD1L1, BOLA1, BORA, BPHL, BRD3, BRD4, BRD7, BRI3, BRIP1, BRK1, BRPF1, BRPF3, BTAF1, BTBD19, BTBD9, BTK, BTRC, C10orf90, C10orf95, C11orf65, C16orf78, C19orf53, C1QTNF12, C1orf116, C1orf210, C1orf54, C2orf15, C2orf66, C2orf92, C6orf132, C6orf136, CA5B, CABIN1, CACNA2D4, CALD1, CALML6, CALU, CAMKV, CAMLG, CAMSAP1, CAMSAP2, CAND2, CAP2, CAPN2, CAPN3, CAPN8, CARD14, CARMIL2, CARMIL3, CASP8, CAST, CASTOR1, CATSPERB, CBLL1, CBLN1, CBX1, CC2D2A, CCDC134, CCDC174, CCDC198, CCDC22, CCDC32, CCDC47, CCDC74A, CCDC82, CCK, CCL5, CCN2, CCNE2, CCNI, CCNO, CCNT1, CCP110, CCS, CCT2, CCT8, CCZ1B, CD101, CD244, CD248, CD28, CD33, CD52, CD53, CD69, CD70, CD79B, CDC123, CDC14B, CDC25B, CDC37, CDC42BPG, CDC42EP1, CDC45, CDC50B, CDC7, CDCA8, CDH1, CDH19, CDIN1, CDK5RAP3, CDK7, CDKAL1, CDKN1B, CDKN2A, CDON, CDX2, CDYL, CEBPA, CELA3A, CEP135, CEP350, CEP41, CEP55, CERS2, CERS3, CERT1, CFAP410, CFAP69, CFAP97, CHAF1B, CHCHD10, CHCHD4, CHD1, CHD2, CHD7, CHEK2, CHGA, CHGB, CHMP2A, CHMP4C, CHMP6, CHTF18, CHTF8, CIAO1, CINP, CIP2A, CIT, CKAP5, CKLF, CKMT1A, CKMT1B, CKS1B, CLASP2, CLDN3, CLDN4, CLDN7, CLIC1, CLK2, CLPB, CLPP, CLPX, CMPK1, CMTM4, CNEP1R1, CNIH3, CNIH4, CNKSR1, CNOT10, CNOT11, CNOT2, CNPY2, CNRIP1, CNTROB, COA6, COASY, COG1, COG2, COG4, COG5, COG6, COG8, COL12A1, COL13A1, COL17A1, COL4A1, COL6A1, COL6A2, COL9A3, COMMD2, COMMD3, COMMD4, COMMD8, COPG2, COPS2, COPS4, COPS5, COPS8, COQ10A, COQ7, CORO1A, CORO1B, COX10, COX11, COX16, COX4I1, COX5B, COX6C, COXFA4, CPD, CPLX1, CPNE8, CPSF2, CRACD, CRAMP1, CREB1, CREB3, CREB3L1, CREBBP, CREM, CRK, CRLS1, CRMP1, CRTAP, CSF1, CSF2, CSF2RA, CSF3R, CSNK2A2, CSNK2A3, CSNK2B, CSTL1, CTC1, CTDSPL2, CTNND1, CTSK, CTSL, CTTN, CTXN1, CUEDC1, CUL5, CWF19L2, CXCL16, CXorf49, CYB5A, CYB5R4, CYBB, CYFIP2, CYP27A1, CYP2A13, CYSLTR2, CYTIP, DACT3, DAD1, DARS2, DCAF12L1, DCDC2, DCLK2, DCP1B, DCPS, DCTN6, DDHD2, DDIT4, DDR1, DDRGK1, DDX10, DDX11, DDX21, DDX3Y, DEF6, DEFA1, DEFB134, DENND11, DENND1C, DENND4C, DEPDC5, DERL1, DGCR6, DHFR2, DHRS11, DHX29, DHX35, DIPK1B, DIRAS1, DLG3, DLG5, DLGAP5, DLK2, DLST, DMKN, DMTN, DNAJA2, DNAJB5, DNAJC2, DNAJC21, DNAJC3, DNAJC7, DNLZ, DNM1, DOCK1, DOCK10, DOCK2, DOCK5, DOCK7, DOLK, DOLPP1, DPEP2, DPF1, DPF2, DPH3, DPH5, DPH6, DPM1, DPM2, DPM3, DPP6, DPY19L1, DPYSL4, DPYSL5, DRAP1, DRC3, DSG3, DSN1, DSTN, DTX2, DTX4, DUOX1, DUSP23, DUT, DUX4, DVL1, DYNC1LI2, DYNLL2, DYNLT1, E2F2, E2F7, EAF2, EBI3, EDA2R, EDC4, EDF1, EEF1A1, EFEMP2, EFHD1, EFNA3, EFR3B, EIF1AY, EIF2A, EIF2AK2, EIF2B1, EIF2B4, EIF2S1, EIF2S3, EIF3G, EIF4A3, EIF4E2, EIF6, EIPR1, ELK3, ELL2, ELMO3, ELOF1, ELP1, ELP2, ELP3, ELP4, ELP5, ELP6, EMC2, EMC4, EMC8, EME2, ENO2, ENSA, ENTREP3, EOLA1, EPAS1, EPB41, EPC1, EPCAM, EPG5, EPHA1, EPHA2, EPHB4, EPHX1, EPS8L2, EPSTI1, ERBB3, ERCC6L, ERI3, ERMAP, ESRP1, ETFRF1, ETV1, ETV5, EVI2A, EVI2B, EXOC8, EXOSC1, EXOSC10, EXOSC2, EXT2, EXTL3, EYA4, EZH2, F2RL1, F8A1, FA2H, FAAH, FAAH2, FADS2, FAHD2B, FAM117B, FAM153A, FAM171A2, FAM193A, FAM222A, FAM234A, FAM241B, FAM25G, FAM50B, FAM53C, FAM76B, FAM78A, FAM86B1, FANCF, FANCI, FANCM, FARS2, FARSB, FASTKD5, FAU, FBN1, FBXL2, FBXO10, FBXO22, FBXO5, FBXO7, FBXW7, FCER1G, FCF1, FCGR1A, FDX1, FDX2, FECH, FERMT1, FFAR2, FGD1, FGD4, FGF14, FGF19, FGF2, FGF4, FGFBP1, FGFR3, FHDC1, FHL1, FKBP1A, FKBPL, FLAD1, FLCN, FLI1, FLII, FLNA, FMN2, FMNL3, FNDC3B, FNDC4, FNIP1, FOXK2, FPGS, FRA10AC1, FRMD8, FRS2, FRY, FRYL, FSTL1, FUBP1, FUT3, FXYD2, FXYD6, FZD2, FZD3, FZD9, G0S2, G3BP1, GAB1, GABPB2, GAGE2E, GAK, GAL3ST4, GALE, GALNT1, GALR1, GAMT, GARIN5A, GAS6, GAS7, GATAD1, GATB, GATC, GCLC, GCLM, GDF1, GDI2, GFM2, GHRL, GID8, GIGYF2, GINS2, GJA1, GJB1, GJB3, GJB5, GLCE, GLIPR2, GLRX3, GLS2, GLUL, GLYCTK, GMFG, GMPPA, GMPPB, GNA11, GNA13, GNA15, GNAO1, GNB1, GNB1L, GNG12, GNG4, GNL1, GNL3L, GNPNAT1, GNS, GOLGA7, GOT1, GPAT4, GPATCH1, GPC2, GPC6, GPR107, GPR87, GPRC5C, GPS2, GPSM3, GRB7, GRIN1, GRIN2D, GRK2, GRSF1, GSDME, GSK3A, GSN, GSPT2, GSR, GSTO2, GTF2H5, GTF3C6, GTPBP10, GTPBP8, GTSE1, GYPC, H1-0, H2AC18, H2AC20, H2AX, H2AZ1, H2BC9, H3C13, H4C15, HACD2, HACD4, HAMP, HAP1, HASPIN, HAUS2, HAUS3, HAUS4, HAUS6, HAUS8, HAVCR1, HBS1L, HCAR2, HCAR3, HCLS1, HDAC6, HDAC8, HEATR1, HEMK2, HEXIM1, HGS, HHEX, HID1, HIF1A, HIF1AN, HK1, HK2, HLA-B, HLA-DQB1, HLA-E, HLCS, HMBOX1, HMG20B, HMGCS2, HMGN5, HMX2, HNF1A, HNRNPA2B1, HNRNPK, HPDL, HPS5, HRH1, HS2ST1, HS3ST6, HSBP1L1, HSCB, HSD17B4, HSH2D, HSP90B1, HSPA1A, HSPA1L, HSPA9, HTR2B, HTRA2, HUWE1, HYLS1, HYOU1, IBA57, ICAM3, ID3, ID4, IDI1, IFFO1, IFI35, IFI6, IFIT1, IFITM1, IFNAR2, IFT172, IFT70A, IGBP1, IGF2BP2, IGFL1, IGHMBP2, IGSF10, IGSF9, IKBIP, IKBKB, IKBKG, IKZF1, IL15RA, IL16, IL17D, IL17RD, IL18, IL1A, IL1RN, IL2RG, IL31RA, IMMP1L, IMMT, IMPA2, ING3, INKA1, INO80E, INPP5A, INPP5K, INPPL1, INSR, INTS13, INTS14, INTS15, INTS2, INTS6L, INTS7, INTS8, INTS9, IPO8, IQANK1, IQCK, IQGAP2, IRAK2, IRF2BPL, IRF4, IRF6, IRS1, ISCA2, ISCU, ISG15, ITGA2, ITGA3, ITGAE, ITGB3, ITGBL1, ITPK1, JADE2, JMJD1C, JMJD6, JPH3, JUP, KALRN, KANSL3, KAT2A, KAT2B, KAT6A, KATNA1, KBTBD2, KCNA3, KCNE2, KCNH3, KCNJ16, KCNK13, KCNK5, KCNK6, KCNN3, KCNQ5, KCTD10, KCTD11, KDF1, KDM1A, KDM2B, KDM5A, KDM5D, KDM6A, KDM8, KDSR, KIAA0408, KIF11, KIF14, KIF15, KIF1B, KIF2A, KIF2C, KIF5A, KIF5B, KIF5C, KIFC3, KIRREL1, KIT, KITLG, KLHDC3, KLHL14, KLHL18, KLHL32, KLK6, KLRC3, KLRF2, KLRK1, KMT2A, KMT2E, KMT5B, KPNA2, KPNB1, KPTN, KRABD3, KRT10, KRT14, KRT18, KRT5, KRT6A, KRT8, KRTAP1-4, KRTAP10-9, KRTAP20-1, KRTAP26-1, KRTCAP3, KTI12, L3MBTL3, LACTB, LAMA3, LAMC2, LAMTOR1, LAMTOR2, LAMTOR4, LAPTM4A, LARGE2, LATS2, LCN2, LCP2, LDAH, LDLRAD3, LDLRAP1, LENG1, LEPROTL1, LGALS1, LGALS14, LGALS9, LHX2, LIG1, LILRA5, LIMA1, LIMD2, LIMS1, LIMS2, LIN28A, LIN54, LINS1, LIPT1, LIX1L, LLGL2, LMNTD1, LOX, LOXHD1, LOXL2, LPAR2, LPAR4, LRATD1, LRFN1, LRIG3, LRP10, LRR1, LRRC28, LSM10, LSS, LST1, LTN1, LYL1, LYRM4, LZTR1, LZTS1, M6PR, MAB21L4, MACC1, MACF1, MAD2L1BP, MAEA, MAEL, MAFG, MAGED2, MAGED4B, MAGOHB, MANF, MAP3K1, MAP3K10, MAP4K1, MAP7, MAPK15, MAPK6, MAPKAP1, MAPKAPK5, MAPRE1, MARCHF8, MARCKS, MARCKSL1, MARVELD3, MAX, MB, MCAT, MCRIP2, MDC1, MDH1B, MDH2, MDM4, ME1, MEAF6, MECR, MED10, MED11, MED13, MED13L, MED14, MED15, MED17, MEF2C, MEIS2, MEIS3, MEMO1, MEST, METAP2, METTL14, METTL3, MEX3A, MFSD2A, MGA, MGAT1, MGST2, MGST3, MIA, MICAL2, MICOS13, MIER3, MIPEP, MITF, MLANA, MLLT1, MLLT10, MMP15, MMP16, MMP17, MMP28, MMP8, MMS19, MMS22L, MMUT, MOB4, MOCS3, MORF4L1, MORN4, MOSMO, MPDU1, MPP4, MPP7, MPV17L2, MPZL3, MR1, MRC2, MRE11, MRGPRX4, MRM3, MRPL10, MRPL14, MRPL15, MRPL16, MRPL18, MRPL2, MRPL23, MRPL32, MRPL35, MRPL38, MRPL39, MRPL40, MRPL41, MRPL43, MRPL46, MRPL48, MRPL49, MRPL52, MRPS12, MRPS14, MRPS16, MRPS18B, MRPS23, MRPS24, MRPS25, MRPS26, MRPS27, MRPS5, MRPS6, MRPS9, MRTO4, MS4A1, MSANTD3-TMEFF1, MSH4, MSH5, MSI1, MSL1, MSLN, MSRB3, MST1R, MSTO1, MSX1, MT1X, MTA2, MTCH2, MTCL1, MTCL2, MTF1, MTG2, MTOR, MTPN, MTRF1L, MTUS1, MTX2, MUC21, MX1, MXRA8, MYB, MYBL1, MYCN, MYD88, MYEOV, MYH10, MYH14, MYL6, MYL6B, MYL9, MYO10, MYO1A, MYO1B, MYO1C, MYO1G, MYO5C, MYPOP, N4BP1, N4BP3, NAA50, NAGS, NALF1, NAPA, NARS2, NAT10, NBDY, NBPF9, NCAPG, NCBP1, NCBP2, NCEH1, NCKAP5L, NCLN, NCOA4, NCOA5, NCOA6, NCOR1, NDC1, NDE1, NDRG4, NDST1, NDUFA1, NDUFA10, NDUFA11, NDUFA13, NDUFA2, NDUFAF3, NDUFAF4, NDUFAF5, NDUFB2, NDUFB3, NDUFB5, NDUFB8, NDUFB9, NDUFC1, NDUFS2, NDUFS5, NDUFS7, NEBL, NECTIN4, NEDD4, NEDD9, NEK1, NELFB, NELFE, NEO1, NET1, NETO2, NEUROD2, NFATC2, NFIC, NFU1, NHLRC1, NKAIN1, NKX2-8, NLGN4Y, NLRC3, NLRC5, NLRP1, NME7, NMI, NMT2, NNT, NOA1, NOL10, NOL11, NOL6, NOLC1, NOP10, NOXA1, NPC1, NPIPA1, NPPC, NPR1, NPRL2, NQO1, NR2E1, NRARP, NRBP1, NREP, NRG4, NRP1, NRROS, NSDHL, NSG2, NSMCE1, NSMCE2, NSRP1, NSUN5, NT5E, NUCLEOLIN, NUDT10, NUFIP2, NUP160, NUP35, NUP37, NXPH3, NXT2, NYAP1, OAS2, ODR4, OFD1, OIP5, OPHN1, OR1A1, OR2A1, OR8U1, OSBP, OSBPL10, OSBPL9, OSTC, OTUB1, OTUD7A, OVOL1, OVOL2, OXTR, P2RX1, P3H1, PABIR1, PABPC4, PABPN1, PACSIN3, PAFAH1B1, PAK2, PAK4, PALB2, PALM, PAQR7, PARD3, PARN, PARP1, PARP15, PARP9, PARVA, PAX3, PAX9, PBRM1, PBXIP1, PCBP1, PCBP2, PCBP3, PCGF1, PCGF2, PCNA, PCYT1B, PDCD6, PDCL, PDCL3, PDE12, PDE1C, PDE3B, PDE4B, PDGFC, PDGFRL, PDIA2, PDLIM2, PDPK1, PDPR, PDS5B, PDX1, PDXP, PDZD4, PEA15, PELP1, PES1, PEX13, PEX2, PEX6, PFDN4, PFDN5, PFKP, PFN2, PGAM1, PGAP2, PGS1, PHACTR1, PHF11, PHF5A, PHGR1, PHLDA1, PHLDA2, PIANP, PIGB, PIGK, PIK3CB, PINX1, PIP4P2, PISD, PJA1, PKM, PKN2, PKP2, PKP3, PKP4, PLA1A, PLA2G4F, PLAT, PLAU, PLCXD2, PLEC, PLEK, PLEK2, PLEKHA1, PLEKHG1, PLEKHH1, PLEKHH3, PLEKHM1, PLGRKT, PLK1, PLOD2, PLOD3, PLP1, PLPP2, PLSCR1, PLXNA1, PLXNB3, PMAIP1, PMEL, PMP22, PNMA3, PNMA8A, PNOC, PNPT1, POF1B, POLA2, POLE4, POLG2, POLL, POLR2C, POLR2I, POLR3A, POLR3B, POP4, POP5, POPDC3, POT1, POTEF, PPCS, PPFIA1, PPIAL4G, PPIL4, PPM1F, PPM1G, PPME1, PPP1CC, PPP1R10, PPP1R13L, PPP1R14C, PPP2CB, PPP2R1B, PPP2R3C, PPWD1, PRDM15, PRDX1, PRELID1, PREX2, PRICKLE2, PRIM1, PRKACA, PRKCI, PRKD2, PRKRA, PRMT5, PRODH, PRORP, PROSER1, PROSER2, PRPF38A, PRPF38B, PRPSAP2, PRR12, PRR15L, PRR16, PRR3, PRRT1B, PRRT4, PRSS16, PRSS22, PRSS33, PRSS8, PSD4, PSG5, PSIP1, PSMA1, PSMA2, PSMA5, PSMA6, PSMB1, PSMB10, PSMB3, PSMB4, PSMB8, PSMB9, PSMC1, PSMD14, PSMD7, PSME1, PSME2, PSMG3, PSMG4, PSTPIP2, PTCHD4, PTGES3L, PTGR1, PTK2B, PTK7, PTMS, PTPA, PTPN1, PTPN12, PTPN14, PTPN21, PTPN6, PTPRC, PTPRN, PXN, QRICH1, QRSL1, QSER1, RAB18, RAB25, RAB30, RAB32, RAB3B, RAB3GAP1, RAB40AL, RAB40B, RAB6B, RAB8A, RAB9B, RAC2, RACK1, RAD1, RAD17, RAD18, RAD21, RAD23A, RAD23B, RAD51, RAD51B, RAD51C, RAD51D, RAET1L, RALGAPB, RAMP1, RANBP3, RANBP9, RAPGEF1, RAPGEF2, RAPGEF3, RAPH1, RASA1, RASA2, RASAL2, RASD1, RASSF3, RASSF4, RASSF8, RB1, RB1CC1, RBBP8NL, RBL1, RBL2, RBM10, RBM15, RBM19, RBM48, RBM6, RBPMS2, RCOR1, RCSD1, RDH13, RECK, REEP5, RELA, RET, REV3L, REXO2, RFC3, RFT1, RGMB, RGP1, RGS4, RHEX, RHNO1, RHOB, RHOC, RHOD, RHOG, RHOJ, RIBC2, RIF1, RIGI, RING1, RINT1, RMND1, RMND5A, RNASE7, RNASEH2A, RNASEH2B, RND3, RNF113A, RNF146, RNF150, RNF152, RNF216, RNF223, RNF25, RNF31, RNF43, RNF8, RNGTT, ROBO4, ROMO1, ROPN1, ROPN1B, RPAP1, RPE, RPEL1, RPF1, RPF2, RPGRIP1L, RPL10A, RPL11, RPL27, RPL31, RPL4, RPL7A, RPL9, RPLP2, RPP21, RPP25, RPRD2, RPS10, RPS11, RPS15A, RPS16, RPS18, RPS2, RPS20, RPS27L, RPS29, RPS3, RPS4Y1, RPS6, RPS6KB1, RPS7, RPUSD4, RRAD, RRAGA, RRAGD, RRAS2, RRM1, RRS1, RSU1, RTCB, RTL3, RTRAF, RUFY4, RUMY4, RUNX2, RUSC2, RUVBL2, RYK, S100A14, S100A6, S100A7, S100A8, S100P, SACK1G, SAMD12, SAMD14, SAMD4B, SAMD9L, SAMM50, SAR1A, SARS2, SBF1, SCAF8, SCAMP3, SCARA3, SCARA5, SCCPDH, SCFD1, SCNN1D, SCO1, SCO2, SCRT1, SCYL1, SCYL2, SDC1, SDC3, SDCBP, SDF4, SDHC, SDHD, SEC22B, SEC61A1, SECISBP2, SEH1L, SEL1L, SELENOI, SELPLG, SEMA6A, SEPTIN5, SERPINB11, SERPINB13, SERPINB3, SERPINB5, SERPINB8, SERTAD2, SETD1A, SETD5, SF3A1, SF3B3, SF3B5, SFR1, SGCB, SGO1, SGO2, SH2B3, SH2D3A, SH3BP1, SH3BP4, SHC1, SHC4, SHROOM2, SIL1, SIN3B, SINHCAF, SIPA1, SIPA1L2, SKA1, SKA3, SKIC3, SKIC8, SLC10A7, SLC15A2, SLC16A2, SLC17A7, SLC1A5, SLC20A1, SLC23A1, SLC25A19, SLC25A26, SLC25A3, SLC25A37, SLC25A42, SLC26A11, SLC27A5, SLC29A4, SLC2A3, SLC2A8, SLC37A3, SLC38A4, SLC39A9, SLC3A2, SLC43A1, SLC52A3, SLC67A1, SLC6A6, SLC6A8, SLC7A11, SLC7A2, SLC7A6OS, SLC9A2, SLN, SLPI, SLTM, SMAD2, SMAD6, SMAD7, SMARCA1, SMARCA2, SMARCAL1, SMARCC1, SMARCC2, SMARCD3, SMC1A, SMC3, SMG5, SMG6, SMIM7, SNAP25, SNAPC2, SNAPC5, SNRK, SNRNP200, SNRNP40, SNRPA1, SNRPB, SNRPD1, SNRPF, SNU13, SNX20, SNX21, SNX7, SON, SORBS3, SOS1, SOWAHD, SOX15, SOX7, SPAG5, SPARC, SPAST, SPATA18, SPC24, SPC25, SPDYC, SPHK1, SPINT1, SPINT2, SPIRE1, SPN, SPPL3, SPRED1, SPRED2, SPRED3, SPRING1, SPRR1A, SPRR2E, SPRR2F, SPRY4, SPTBN2, SPTLC1, SPTLC2, SPTY2D1, SQLE, SQOR, SRCAP, SRF, SRGN, SRP14, SRR, SRSF11, SRSF12, SRSF5, SRSF7, SRXN1, SS18, SS18L2, SSB, SSC4D, SSR1, SSR2, SSU72, ST8SIA3, STAC3, STAG1, STEEP1, STIP1, STK16, STK17A, STK24, STK38, STK40, STN1, STOML2, STON1, STOX2, STT3A, STX2, STXBP6, SUB1, SUPT3H, SUPV3L1, SURF4, SYDE1, SYNC, SYNE4, SYT4, SYTL1, SYTL2, SYVN1, TADA3, TAF11, TAF5, TAF8, TAF9, TAGLN, TAP1, TAP2, TAPBP, TARDBP, TARS1, TARS2, TAS2R19, TAS2R9, TATDN3, TAX1BP3, TBC1D10C, TBC1D16, TBC1D19, TBC1D20, TBC1D22B, TBC1D28, TBC1D7, TBCA, TBL1X, TCAP, TCF19, TCF25, TCF7L2, TDG, TEAD2, TECTA, TEDC2, TERF2, TERF2IP, TET2, TFB1M, TFDP1, TFG, TGFA, TGFB1I1, TGFBI, TGS1, THEM4, THOC2, THTPA, THUMPD3, TICAM2, TIMELESS, TIMM10, TIMM13, TIMM17A, TIMM22, TIMMDC1, TIMP1, TINAGL1, TINF2, TIPRL, TJP1, TLCD3B, TLK2, TLN1, TM9SF3, TMC4, TMC5, TMC6, TMCC2, TMED10, TMED9, TMEFF1, TMEM120B, TMEM125, TMEM139, TMEM147, TMEM14B, TMEM150C, TMEM158, TMEM167A, TMEM187, TMEM200A, TMEM239, TMEM258, TMEM39A, TMEM41A, TMPRSS11E, TMPRSS4, TMSB15A, TNF, TNFAIP3, TNFRSF10B, TNFRSF10C, TNFRSF10D, TNFRSF17, TNFRSF1A, TNFSF12, TNPO1, TNS2, TNS4, TOM1L1, TOMM70, TOR4A, TP53BP2, TP53I3, TPD52L1, TPI1, TPK1, TPM1, TPP1, TPT1, TRAF3, TRAF3IP2, TRAPPC1, TRAPPC13, TRAPPC2B, TREM1, TRIAP1, TRIB1, TRIM21, TRIM28, TRIM3, TRIM33, TRIM39-RPP21, TRIM43, TRIO, TRIP10, TRIP12, TRMT112, TRMT2B, TRMT61A, TRPV2, TRPV3, TRUB2, TSC22D1, TSC22D2, TSHZ3, TSKU, TSLIG3B, TSPAN1, TSPAN4, TSPAN5, TSPYL5, TTC14, TTC22, TTC23, TTC23L, TTC8, TTF1, TTLL10, TUBA1A, TUBA1B, TUBA4A, TUBB2B, TUBB3, TUBB4A, TUT7, TVP23B, TVP23C, TWF2, TWNK, TXNDC17, TXNIP, TXNL4A, UBA6, UBALD1, UBALD2, UBAP1, UBE2D2, UBE2J1, UBE2J2, UBE2L6, UBE2M, UBE2N, UBE2QL1, UBL3, UBL5, UBOX5, UBQLN2, UBXN8, UCHL1, UCP2, UEVLD, UFC1, UFL1, UFSP2, UGP2, UGT3A1, UIMC1, UPRT, UQCC3, UQCRB, UQCRC1, UQCRFS1, URM1, UROS, USE1, USH1C, USP1, USP11, USP17L10, USP22, USP28, USP32, USP38, USP39, USP43, USP5, USP8, USP9Y, USPL1, UTY, VAMP8, VANGL1, VANGL2, VAT1, VCL, VCPIP1, VCX, VCX3A, VEZT, VIL1, VIM, VIRMA, VMA12, VMP1, VPS16, VPS29, VPS35, VPS36, VPS37D, VPS39, VPS41, VPS51, VPS53, VPS8, VRK2, VSTM4, VWA1, WAC, WAS, WASF2, WASHC3, WASHC4, WASHC5, WDHD1, WDR18, WDR20, WDR26, WDR4, WDR59, WDR62, WDR83, WEE1, WIF1, WNK3, WNT7A, WNT8B, WSB2, WTAP, XAF1, XAGE2, XK, XPO7, XRCC2, XRCC4, XYLT2, YARS1, YIPF5, YJU2, YKT6, YWHAH, ZBTB47, ZBTB8B, ZC3H12C, ZC4H2, ZFP36, ZFP64, ZFY, ZMAT3, ZMAT5, ZNF132, ZNF143, ZNF165, ZNF185, ZNF213, ZNF221, ZNF239, ZNF250, ZNF296, ZNF300, ZNF32, ZNF324, ZNF395, ZNF396, ZNF445, ZNF460, ZNF516, ZNF559, ZNF57, ZNF580, ZNF592, ZNF610, ZNF622, ZNF629, ZNF638, ZNF660, ZNF671, ZNF677, ZNF681, ZNF750, ZNF772, ZNF852, ZNF90, ZNF98, ZNHIT3, ZNRD2, ZNRF3, ZP3, ZPR1, ZRANB1, ZW10, ZWILCH, ZWINT, ZZZ3
Column: 41467_2022_28045_MOESM7_ESM.xlsx-fig_3c-Predictor_genes

Paper: PMC8810922 (part 1 of 2)
